Paper: PMC11811349
Gene lists read by software from the paper's tables and supplementary files (Rummagene). Names were converted to human gene symbols, whatever the organism studied; row order is not kept.

Column: 12672_2025_Article_1899.nxml-Table_1-Gene
Genes (13): ENTREP3, JAML, MED27, EPHB1, RNASET2, RNPEP, PSMA4, IREB2, SLC12A7, MPZL2, UCKL1, ARID3B, SLC14A1

Column: 12672_2025_Article_1899.nxml-Table_2-Gene
Genes (15): RNASET2, LAMTOR4, IREB2, CDKN2D, IDH3A, DNAJA4, ZNF780A, RAB13, FAM227B, MORF4L1, AKT2, B9D2, SNRPA, SLC12A7, FUBP1

Column: 12672_2025_1899_MOESM3_ESM.xlsx-Sheet1-Table_S1_The_significant_genes_for_LC_risk_in_multi-tissues_TWAS_analysis
Genes (212): IREB2, STEAP3, CPSF7, DVL3, UCKL1, PABPN1, PLCL2, EFNA4, ADAM15, FLACC1, MORF4L1, PKLR, SLK, SCN2B, DDX6, LRRC3, ZNF497, MYO7B, CRABP1, SCN4B, RPA1, NFATC2IP, TRARG1, FGF7, HAUS6, CXXC5, RAD52, UBE2E3, CTNND1, CAPN12, PRPF6, PLA2G4D, IER5L, TGM5, NCOA1, MEGF9, PSMD5, MPHOSPH6, COPS2, CAMTA2, EFNB3, TP53BP1, CHRNA5, FAM227B, PRDM15, RPS6KA2, TMX2, LRRC8D, CEP83, RNPEP, NAF1, IKZF2, HCN3, PDE1C, TMEM25, PLA2G4F, NKD2, EGLN2, CCDC9B, HYKK, SLC17A4, ADAMTS7, ANO7, AK9, ERAP1, C1orf56, BLOC1S2, ITGA4, CHRNB2, MYZAP, CATSPER2, SEMA6D, MPZL2, PHGR1, EFNA1, HNRNPUL1, NRIP2, EARS2, LMAN1L, TRIM21, ZZZ3, VCL, PBX3, DISP2, MPI, LURAP1, CTSH, ZSCAN29, STRC, CHRNA2, ACHE, SPAST, KHDC1, MICAL1, CLP1, CKMT1A, CDCA7, MYRF, UBE3B, MPRIP, PTPA, ARID3B, EFNA3, ZDHHC5, CASP8, MAPKAP1, NINJ2, SHC4, KRTCAP2, TERT, SLC43A1, GNB2, YIPF4, GAS2L1, NEXN, DOLPP1, PPIL6, IVD, SERPING1, UBE4A, PDIA3, CEP57, HNRNPH1, AP2M1, WNK1, DNAJA4, MPZL3, FIG4, TPSD1, MTMR2, ZBTB24, EIF2B5, AQP11, CD164, GBA1, POM121, CHRNB4, PSMA4, NPIPA9, NRROS, APBA3, GALK2, SLC25A11, C17orf58, CYP2A6, ABCG4, MUC1, COG7, PTRHD1, MAGI3, NUMBL, GRIP1, COX19, TRIM46, CCR6, PTCHD3, PTPN22, ESR2, CRAT, CEP43, SMPD2, XPO7, SPNS3, PLA2G4C, PPCDC, CORO6, ABCG2, TRIM38, CHMP7, NGRN, MAP1A, PKDCC, FUBP1, THBS3, TP63, CLPTM1L, SAMD4B, ZDHHC12, SLC17A1, CYP2B6, NLRC4, TMA16, TGM7, DYM, ACOX2, ACTMAP, CYP2A7, AP3S1, GAPVD1, PKP2, MED19, SRMS, KCNK2, SCAMP3, ENTREP3, CPLX3, CDH2, CHRNA3, SHKBP1, HECW1, GGA2, OSGIN1, JAML, NTNG2, SCNN1G, RUFY1, RNASET2, CPLANE1, RORA, SIRT2, STN1, SECISBP2L

Column: 12672_2025_1899_MOESM4_ESM.xlsx-magma_snp2genes_filter_adj_p-Table_S2_The_significant_genes_for_LC_in_MAGMA_analysis
Genes (195): CEP57, H1-1, SCAMP3, H4C1, TP53, PGBD1, H1-5, HYKK, SERPING1, WNK1, CLK3, H4C13, SLC17A4, ATP6V1G2, FGF7, C6orf15, SLC43A1, JAML, ZSCAN31, TRIM46, H2AC1, TMEM237, ZSCAN9, DOLPP1, RAB4B, COG7, SSH2, MED27, EPHB1, SEMA6D, OR10H4, ZFP57, CHRNA4, BCR, FDPS, KLRG1, BRCA2, MTAP, SLC17A2, CHRNA2, TGM5, H2AC14, MAP1A, CYP1A1, MICB, HECTD1, CLIC1, LMAN1L, CWF19L1, EFNA1, CCR3, STT3A, NUP155, H4C8, WHR1, NAF1, DDX39B, PKP2, CHRNA5, SLC12A7, CHRNB4, ACTR2, HLA-F, UMAD1, H2BC13, MAGI3, SERF2, PSMA4, MPZL2, SLC27A2, RAB3IP, SVIP, MAP3K20, TMX2, GGA2, PTPA, ENTREP3, CD164, MPZL3, NCOA1, CYP2A7, CD3E, PSORS1C1, SNRPA, YIPF4, CYP2B6, BTN2A1, HLA-B, CLPTM1L, KRTCAP2, HLA-DQA1, MORF4L1, SECISBP2L, AK5, SLC17A3, ANK3, SLC17A1, POM121L2, IREB2, MTX1, CLK2, ABCG2, CTNND1, RTN4RL2, SINHCAF, TNXB, CKMT1A, CYP1A2, CHMP7, PTCHD3, ZNF322, MUC3A, CKMT1B, PRRT1, TP53BP1, EARS2, CDCA7, TRIM38, MED19, BTN2A2, RNASET2, LPCAT1, CACNA1H, ZKSCAN3, IVD, H2BC5, FAM227B, ZDHHC5, CDSN, ADAMTS7, RNASE10, MUC1, NKAPL, STRC, EDC3, MAPKAP1, H2BC15, DAZL, EGLN2, PRSS16, ZSCAN23, PKLR, CFB, CEP83, PTGFR, ATF6B, FHAD1, MRFAP1L1, PPIP5K1, HFE, ZBTB24, NCR3, H3C3, H3C11, TERT, M6PR, SLC44A4, LRRC8D, CHRNB2, MYRFL, TYRP1, HCN3, NRIP2, ABT1, RAD52, TGM7, DISP2, CYP2A6, PSORS1C2, EHMT2, EFHD2, THBS3, CRAT, OR2B2, SMPD2, PDIA3, XPO7, MICAL1, SCAND3, S100A5, H2AC16, PPIL6, HLA-DQB1, SRMS, DOK2, CATSPER2, DBH, H2AC6, H2AC12, ZSCAN12, HSPA1A, ZKSCAN4, CHRNA3, BTN3A2, MSH5

Column: 12672_2025_1899_MOESM5_ESM.xlsx-Sheet1-Unnamed_1
Genes (102): BAG6, NEU1, CTSH, NKD2, RAD52, AGPAT4, WHR1, CHRNB4, PTK2B, UBD, PBX2, CHRNA4, WNK1, PHGR1, NOTCH4, HLA-E, HLA-DRA, JADE2, MICAL1, SCAND3, JAML, HLA-DMB, MOG, CCHCR1, LY6G5C, ZFP57, COQ8B, CLPTM1L, DNAJC5, RPS6KA2, ZNF311, ARAP3, RTEL1, ZNF391, SAPCD1, CYP1A2, MSH5, CHRNA5, RPP21, GGA2, UNC93A, HLA-DOA, HLA-DMA, FLOT1, POM121L2, HCN3, TRIM31, MORF4L1, APOM, CHRNA3, HLA-G, MPZL3, CCR6, HSPA1L, COL11A2, CHMP7, TUBB, MPIG6B, ADAP1, OR2B2, CLIC1, TNXB, H3C8, GABBR1, GPR31, CATSPER2, SOX18, SFTA2, UCKL1, CYP21A2, RNF39, RNASET2, FYCO1, PRRT1, SRGAP2, H2AC13, EPHX2, PRSS16, PLA2G4D, ZSCAN9, TRIM26, SFRP5, AMPD3, H1-6, HLA-DPB1, TERT, HLA-DRB5, NKAPL, RUFY1, MUC12, SLC50A1, HLA-DQB1, CXCR6, VWA7, RING1, H4C4, PPP1R18, TSBP1, FHAD1, C2, MPZL2, DDR1

Column: 12672_2025_1899_MOESM6_ESM.xlsx-987GTEXV8矫正-Table_S4_The_significant_genes_for_LC_risk_in_eQTL_lung_tissue_-GWAS_analysis
Genes (10): RNASET2, HLA-DQA1, FLOT1, BTN2A2, FUBP1, SECISBP2L, TRIM31, HLA-DQB1, HLA-DQB2, EARS2

Column: 12672_2025_1899_MOESM7_ESM.xlsx-ieu987矫正-Table_S5_The_significant_genes_for_LC_risk_in_eQTL_whole_blood_-GWAS
Genes (33): GGA2, MAP3K20, RPS6KA2, HLA-DQB1, PDIA3, TRIM10, CDH2, NAF1, RNASET2, CLP1, CEP57, H4C5, EARS2, SERPING1, ZDHHC5, APOM, PRRT1, MAPKAP1, HLA-E, C4B, MED27, SMPD2, ATF6B, S100A6, HLA-DQB2, HYKK, TP53I11, ARID3B, UCP3, MPZL2, TMX2, MPZL3, FAM76B
